Paper: PMC8119369
Source: Rummagene, which extracts columns of genes from supplementary tables. Genes are given as human symbols even where the study used another organism, and not in the table's order.

Column: v1.xml-Table_2-Unnamed_0
Genes (10): HLA-A HLA-B HLA-C HLA-DMA HLA-DMB HLA-DOA HLA-E HLA-F HLA-G TAP1
